Source: Rummagene, which extracts columns of genes from supplementary tables. Genes are given as human symbols even where the study used another organism, and not in the table's order.

Genes (111): HNRNPA1, HEBP1, ATP5MG, ISG15, GP2, GMEB1, PDXP, EPDR1, ATP5F1C, DCAF7, CRABP2, TBC1D30, SERPINB10, CROCC2, ANGPTL2, JUNB, CYP1B1, CHM, COLEC12, CEP295, TAX1BP3, NUDCD3, CD3G, LCA5L, NPM3, MED31, SRF, CDC42EP3, DENND10, TFRC, RREB1, HDGFL3, INPP5A, TPP1, POGLUT2, NOP53, GPC1, PUDP, MUC5AC, DDX47, LDHD, SUPT7L, PDRG1, RBM8A, UBR7, SRGN, WDR3, SNRPE, UCHL1, NFX1, ENPP1, GGPS1, IFIT3, NPHP4, NDUFAF3, OASL, CIAO2B, INF2, LAMC3, TRIP10, CABCOCO1, VPS29, RTCA, IKBKE, JPT1, DRG2, CDC42SE2, ACSL4, BPGM, DFFA, DDX49, NUP98, PTBP1, CCDC74B, PGAM5, MRPL23, TXLNG, MAP3K11, MLST8, P3H3, TIMM10B, MAFF, RSPH4A, B3GALT6, ARAF, FNBP1L, CRISPLD2, RANBP9, CYP2F1, NUDT16, ZNF503, SAMD1, MSMB, MORN3, SUPT6H, COL18A1, KLF3, NRBF2, SDC4, CYBB, WDR4, MX1, BCAT2, RPS3, ANAPC16, PCF11, LYSMD2, YIPF6, PPT1, ESRP2, ZC2HC1C
Column: Table3.xlsx-UT_sw_vs_ctr-Unnamed_1

Genes (166): LDHD, NPHP4, DCHS1, ACADS, DIP2A, PPT1, NFX1, BTG1, WNT5B, TIMM10B, CHM, GPC1, ARAF, ANKMY2, LYVE1, PLEKHG1, CRK, RNF126, SHARPIN, CARHSP1, PPP4R2, TRIM65, IFIT3, SIRT6, MED31, DDX24, NT5DC1, HYPK, PLCL2, ILF3, DNAJB5, FUS, WDR4, ANAPC16, TXLNG, HDGFL3, UCHL1, SAMD1, MAFF, ADAM20, MTERF2, HNRNPA3, MUC5AC, NDUFA2, SLC1A5, QNG1, COPG1, C18orf21, KDSR, COX6A1, ESD, CIZ1, EPDR1, MRPL51, LYSMD2, PSMB2, IFI30, TTC33, PPP2R5E, POGLUT2, UBR7, SYAP1, CCDC43, TOP2A, RAB11B, GMEB1, SLC12A6, PCP4, PSIP1, TRIP10, TNS4, KRT1, CARD11, RPS6, ATP5F1C, SUPT7L, DFFA, STIP1, ISG15, RRAGC, MPG, TMSB10, TIMM50, USP33, U2AF2, POLR2C, SYMPK, ANGPTL2, JPT1, MINPP1, PSMA7, OXSM, RPP25, ATXN1L, TIMP3, OASL, GAPDH, PMF1, BORCS6, B3GALT6, ADAR, GGPS1, TAX1BP3, MAP4K5, ABR, VEZT, CRABP2, ATL2, GNG2, NSRP1, KRT82, H1-4, DRG2, RTCA, GRSF1, GBA1, WRNIP1, RPL30, ZBED1, CENPV, CASKIN2, QSOX2, NOL7, EEF1D, LUC7L, PTRH1, MVD, SRF, SFRP1, ILRUN, TRIM22, CABCOCO1, TEF, ENPP1, ARMC1, DENND10, PLEKHF2, POLR3F, MOCOS, RSPH4A, VGLL4, CFAP410, P3H3, INPP5A, FNBP1L, ACAP1, CDC40, HEBP1, LBR, COG8, PGK1, MX1, D2HGDH, UBR3, TRIM59, GSTM3, LAMC3, TUBB, NUDCD3, REXO2, VAC14, BTF3L4, NOB1, ATP5MG, FKBP1A, MLST8
Column: Table3.xlsx-UT_hu_vs_ctr-Unnamed_1

Genes (83): FGA, MSRB3, PTBP1, H2AC21, UQCC5, POLL, UTP11, RBM10, VTN, MLYCD, HNRNPA3, SDC4, GSTM3, EEF1D, PADI1, MAP4K5, SYNE2, MVD, KRT82, NDUFAF3, MPG, RPL22L1, ITGA4, SMUG1, SCARF2, DNM2, REXO2, PRX, HSD11B2, CCDC146, FTSJ3, HNRNPA1, IFI30, GNG2, TXNIP, SERPINB10, RNF41, VGLL4, ABCD1, ATPAF2, CFAP410, DZANK1, AKNA, TCN1, ANXA5, KRT10, ATG14, NME1, TIMP3, KRT1, HDAC4, IFT54, NRDE2, AP1G2, TMEM143, DRC5, TTC33, HYDIN, SENP8, SPC25, ZBED1, FCGBP, DLK2, DIP2A, ALDH3B1, VEZT, L3HYPDH, ESRP2, CPLANE2, GP2, PTX3, NUDT16, CCDC74B, TOP2A, MRPL23, TMEM131L, NOP14, MORN3, PCF11, CA3, FXYD5, ITIH1, STX11
Column: Table3.xlsx-UT_sw_vs_hu-Unnamed_1

Genes (72): EPSTI1, RAB24, HEG1, TTC5, BLMH, CDC42EP1, CMPK2, TSPAN13, ITGA8, MX2, STARD13, NUP107, FLII, ENPP4, SCGB3A1, MORN2, ITIH4, RYR2, NUDT4, IARS2, CEP83, TFRC, FER1L6, CBR1, ALG11, IFIT3, TADA2B, IGFN1, STEAP4, RPL6, OLFM4, HIBADH, TKFC, RBM10, CHRNA2, SLU7, SEC62, SDHAF2, RABEPK, DRC9, EXOC7, MX1, MRPL23, OASL, TMEM154, DRG2, FKBP8, FGA, PRTFDC1, NPR1, CLCA1, CSDC2, PPP1R1B, SERPINB10, ISG15, ZMYND12, ANXA5, CAV1, B3GNT9, GPATCH1, NRIP2, FCGBP, PLEC, IFI6, CNOT11, ZBP1, SUPT6H, CRISP3, KLF2, ATP5MG, PALMD, MSMB
Column: Table3.xlsx-LT_sw_vs_ctr-Unnamed_1

Genes (77): ENPP4, IGFN1, CEP83, RYR2, DMRTA1, PLEC, MAPK7, POSTN, LMAN1L, B3GNT9, PSMC5, EXOC7, TJP1, IARS2, IFI6, SEC14L1, DESI1, ZBP1, TFF2, UBE3C, MX1, DHCR24, TOP3B, GRWD1, IFIT3, CMPK2, PDCD10, GLE1, ARHGAP45, CRTAP, ALG11, SUPV3L1, RHBDF2, SPIN1, HADHA, CARD11, HMGB3, FKBP8, MX2, ANXA5, MRPL20, IL13, SDHAF2, GSN, ACOX2, THOC7, FAHD1, VDAC2, ISG15, VPS45, BPGM, MTPN, FIS1, MTA2, ECHDC3, TSPAN13, ZMYND12, EIF5B, RIN1, KLF2, CCL26, KIAA1328, EIF1, OASL, MRPL24, SIGIRR, CD101, EPSTI1, STRIP1, SUPT6H, ARAF, CRABP2, ERCC6, CFAP44, FER1L6, DRG2, TSLIG1
Column: Table3.xlsx-LT_hu_vs_ctr-Unnamed_1

Genes (61): ECHDC3, MMS19, EIF1, CSDC2, SYAP1, GRWD1, RPF1, COX6A1, MINDY2, GRHPR, SLC16A1, SCGB3A1, MRPL23, HADHA, SLU7, SERPINB10, TXNDC11, FOXO1, TBC1D2B, PTX3, CLCA1, MTPN, ARHGAP45, COL6A3, BBOX1, CRISP3, POSTN, MRPS17, PSMC5, EP300, STAT1, CDC40, AACS, CHRNA2, TMEM154, HMGB3, KRT2, NUDT18, PLXNA4, PREX1, ATP5MG, PARG, FCGBP, DESI1, NRIP2, NPR1, PRTFDC1, FGA, HEG1, GMEB1, TOP3B, CNOT11, RILPL2, RPL13, MTA2, BPGM, WFS1, CBR1, TOP2A, S100A1, ITIH4
Column: Table3.xlsx-LT_sw_vs_hu-Unnamed_1

Genes (183): MMP13, CHI3L1, HSH2D, DUSP5, SFTPA1, MX2, ISG15, RIGI, SLC2A3, MEFV, HERC5, STX11, PILRA, TNIP3, IFIT3, IL19, SERPINB10, AGR2, TNFSF9, DUSP2, H3C12, NPM3, CMPK2, PVR, HK3, HERC6, CXCR2, CTSL, CFB, HCK, KLHDC8A, IFIH1, FFAR2, CDH3, BNIP5, C2, EDN1, SFTPC, TNF, TNFSF18, MYOM2, PLAC8, SFTPD, CSF3R, TRAIP, FER1L5, IFIT5, IFIT1, PMAIP1, PGA5, ADAM8, C3AR1, SFN, FGFBP1, CHI3L2, NUPR1, LRP8, IL1A, TEX50, TFEC, HTR7, ADM, UBE2L6, SAA2, TCN1, EREG, DHX58, CCL20, PSTPIP2, PLAUR, CDKN1A, NEB, IFIT2, SERPINA11, LRRC15, USP18, P2RX1, SRGN, NRG1, PARP14, GPR87, RTP4, EIF2AK2, ANGPTL4, PADI3, SIGLEC1, MFSD2A, RHCG, TNNC2, CXCL2, FCN1, LGALS9, BST2, IL17C, TIMP1, CDH7, CD274, OLR1, SNX10, S100A2, LBP, ISG20, MS4A7, H2BC18, PLEKHB1, SLC11A1, AREG, BPIFB6, RSAD2, SELE, TNFAIP3, LGALS3BP, TREM1, HSPA6, MYBPC1, STEAP4, DPP10, HES4, SCGB3A1, CCR1, LIPG, ADAMTS4, UPP1, IFITM1, MMP8, IFI6, H4C8, PTGS2, IFI44, CAPN14, GPHA2, MILR1, MYOZ1, SOD2, LIPH, MX1, PLEK, H2BC6, IL1B, IL20, SLCO4A1, CD163, TGM1, NLRP3, SAMSN1, MSR1, IL1R2, H2BC14, GADD45B, MCEMP1, XAF1, DIO3, OAS2, MUC13, HBEGF, OAS1, TMEM156, ASCL3, VPREB1, G0S2, ACOD1, IGFBP3, OASL, CXCL10, RASD1, TNFRSF8, NFIL3, IRF7, OSCAR, IL10, IL6, NFAM1, TRPV5, OSM, ZBP1, EPSTI1, SOCS3, DDX60, S100A8, IL27, CLDN8, ZFP36, CXCL8
Column: Table5.xlsx-LT_sw_vs_ctr-Unnamed_1

Genes (26): IFI6, ATF5, DBP, MSMB, CBR1, NR1D1, LGALS3BP, ASPNAT, FER1L6, ANGPTL4, COL26A1, DDX60, XAF1, CIART, RSAD2, RTP4, MX1, IFIT1, ISG15, MX2, IFI44, IRF7, BST2, RIGI, MYOM3, OAS1
Column: Table5.xlsx-LT_hu_vs_ctr-Unnamed_1

Genes (40): RRM2, TBATA, CXCL13, TK1, CXCL9, IL20, LIPG, KIF5C, GSTO2, NFAM1, IL21R, GDF5, PEX5L, THRSP, UBE2C, BFSP1, IL22RA2, PKMYT1, PNPLA3, IFIT3, S100A3, BNIP5, INA, CTPS1, CSN3, SYT1, NSG2, FABP3, CAPNS2, ITIH3, IL19, RSAD2, MFSD2A, SFN, PHOX2B, NPM3, MMP7, NPFFR2, KRT6A, SLAMF7
Column: Table5.xlsx-LT_sw_vs_hu-Unnamed_1

Paper: PMC11378526
